Paper: PMC5685546
Source: Rummagene, which extracts columns of genes from supplementary tables. Genes are given as human symbols even where the study used another organism, and not in the table's order.

Column: v1.xml-TABLE_2-Previous_locus_symbol
Genes (10): VPS35, SYNJ1, PARK7, FBXO7, SNCA, LRRK2, DNAJC6, PINK1, PRKN, ATP13A2

Column: v1.xml-TABLE_3-Nearest_gene
Genes (21): HLA-DQB1, DDRGK1, RIT2, GPNMB, STK39, SNCA, IGSF9B, SIPA1L2, BCKDK, BST1, VPS13C, LRRK2, FAM47E, MCCC1, TSBP1, CCDC62, NUCKS1, INPP5F, ACMSD, GCH1, MAPT
